Paper: PMC7214184
Source: Rummagene, which extracts columns of genes from supplementary tables. Genes are given as human symbols even where the study used another organism, and not in the table's order.

Column: JCMM-24-5491-s001.docx-0-Primer_sequences_5_3
Caption: and GAPDH served as an internal control. The primers used are listed in Table **S1**  Table S1  Click here for additional data file
Genes (5): CDK4, CDK6, TP53, TRIM23, GAPDH
